Paper: PMC6096065
Gene lists read by software from the paper's tables and supplementary files (Rummagene). Names were converted to human gene symbols, whatever the organism studied; row order is not kept.

Column: ol-16-03-3642.nxml--A_hsa-miR-1
Caption: in common with GSE26886, including PXDN, NRCAM, FMNL2, EIF5A2, GLI3, FSL1, GREM1 and AHR (**Table IV**)  Upregulated genes in common between GSE26886 and hsa-miR-1 or hsa-miR-203 target genesNameMMDBICD1PTPRGSDC2SEMA6DB, hsa-miR-203PXDNNRCAMFMNL2EIF5A2GLI3FSTL1GREM1AHR
Genes (13): AHR, BICD1, EIF5A2, FMNL2, FSTL1, GLI3, GREM1, MMD, NRCAM, PTPRG, PXDN, SDC2, SEMA6D
